Source: Rummagene, which extracts columns of genes from supplementary tables. Genes are given as human symbols even where the study used another organism, and not in the table's order.

Genes (6): GNB1 VAMP2 PMP22 CHD5 RERE NME1
Column: 1471-2407-9-44-S2.xls-Hoja1-Unnamed_2
Caption: transcript levels was performed for 6 of the differentially expressed genes (see Additional file **2**)  Additional file 2Quantitative real-time polymerase chain reaction analysis. Genes located on chromosomes 1 and 17 analyzed for quantification of differential expression  Click here for file

Genes (357): NONO RELN FLII EIF4A3 PIGA AAK1 REEP5 RPL36A NUP98 ZMYM4 ESYT1 NFATC4 NME4 KISS1 EAPP CLSTN1 GOLGA3 ARL2BP TUBB2A PHC2 LDHB NCLN MPDZ EIF3F ARF6 BAHD1 DDX10 MTOR PSMD7 SUMO2 VAMP3 FEN1 LYPLA1 PLXNC1 BCAR3 TLN2 NAV3 CALM2 CLPX GSTM3 ABR CXCR5 TEX261 PRKAG1 STX16 TRPC1 MRPL12 AKR1C1 KATNIP CNIH1 ITCH TNIK ZBTB33 CYB5R1 WIPI2 E2F3 KCNB2 CRADD MAST2 POLR2H LAMC2 SERPINB2 UCP3 DNAJC8 H3C4 CADM3 TLE5 VBP1 AMIGO2 DNAJB2 GABARAP CITED2 RPL38 DUSP3 TLR6 URM1 TSPAN4 RAMP3 PTTG1IP HLA-DPB1 RRP9 LRIG1 PRPF18 PROX1 COX7B SCG2 ZBTB48 SUN2 SLC25A1 HOXC6 DST IFNA5 TRAK2 LAMP3 PJA2 EIF3M IGBP1 PRR4 ITK CENPB PHF1 PSMB5 HTRA2 KIFAP3 MYB LDHA SLC3A2 LHX3 PRDX4 WBP4 DUT GPSM2 CLCN6 MAP7 RRAS2 FABP2 PGGT1B CNOT4 LRRN2 APEX1 CHD5 FAM89B ACTG1 CLIP2 ADAM17 CCN4 PRKCZ MBD3 PYCR1 PDE6D FNBP1 PMP22 PRMT2 NRCAM ERCC5 NAA10 RNF11 TNN CHD8 C14orf132 ATP2B4 RPLP1 SERPINB8 TBL1X PDGFRA AMPH LAMA4 NDRG4 TRAPPC3 ZC3H14 CAMTA1 PIK3IP1 TXN2 KDELR1 EPB41L3 NME1 ERAP1 BANF1 WASHC4 ABCA6 SEMG2 DOCK3 MRPL3 PPP6R2 RUBCN CACNB3 GTF2E2 MAPRE3 TIMELESS VPS13D RERE HLA-DQB1 DSCAM PLK2 ZNF263 LAPTM4B OXA1L PTPN21 SSR4 JAK1 EIF4G1 HLA-DPA1 PSMA6 GSDME ACSL3 TOMM40 CAMK4 PCOLCE IPO7 ETFA TRIM31 POT1 MAP1B MMACHC CBX7 MGAT4C SYNE1 TNFRSF25 XRCC6 NME2 MPPE1 KIAA0232 GPR12 ANP32B SHBG SART1 MFN2 SLC8A1 FHIT PSMA4 RPS29 PMM2 PLCG2 NCAPD3 FOXF1 GNB1 DKC1 MTNR1B H2AC15 SYT11 SRRM1 NAB1 TUBB LIAS VAMP2 FADS2 CELF2 NCSTN RELA RBM4 LEPR SNRPC DDB2 ASH2L USP15 ALG8 MKNK1 RAB5B UBL3 EEF1G IFRD1 AVPR2 MRPS14 H2AC8 BLNK LIMK2 ARHGEF2 ELOVL2 GLS JADE2 MAP1LC3B CAMTA2 KARS1 ZFR RNF103 DAPK1 INPP1 CEACAM8 CELF1 GCA CTNNBIP1 CASP9 CD79A AKR1C2 NDEL1 CLUL1 SLC35E2B E2F1 RPLP2 DDB1 APBB2 CAMK2B MORF4L2 RDH5 LSS FLOT1 ECM2 CLU PSEN1 TALDO1 BIN1 ANGEL1 SYT5 HSD17B3 CYP19A1 NEMF RECQL RCAN2 SMN1 EPS15 DGKB MAP4K5 RPL27A LSM7 LYST NEB CAPRIN1 PTPRA FBXO28 N4BP2L1 LGALS8 SCCPDH HLA-DRA GNAI3 TAX1BP1 PDCD11 CSRNP2 MAPRE2 GUCA1A TAF12 GFRA3 KLRB1 ACTR2 SNRNP70 H2AC7 FLOT2 CHRNA5 B4GALT3 ATP5F1C NGDN POLA1 RHOQ FAM50A RFPL3 SLC4A3 FOXO1 EHBP1 MRPL49 SNX7 FCER1A SIGLEC6 CD74 MRPL58 FUS PTPRM COL18A1 QTGAL MACF1 MS4A1 MTAP ELOA OR2H1 PRDM2 BSG STX12 OGDH KCTD7 HSPB1 GSTP1 FADS1 SAC3D1 REEP1 SMN2 NCDN USP12 KIF3C HSBP1
Column: 1471-2407-9-44-S3.xls-Hoja1-Unnamed_3
Caption: The analysis revealed 2**3**  Additional file 3Gene expression profiling. List of genes identified to be differentially expressed in infant NB. Genes are displayed according to the tumour INSS stage exhibiting higher expression levels and gene chromosomal localization. Table A. Analysis Stage 4s versus Stage 4 < 12 months. List of 231 differentially expressed genes; Raw P < 0,01; Table B. Analysis of Stage 4s versus Stage 4 < 18 months. List of 220 differentially expressed genes; Raw P < 0,01; Table C. Analysis of Stage 4s versus Stage 4 < 18 months without MYCN amplification. List of 107 differentially expressed genes; Raw P < 0,01  Click here for file

Paper: PMC2642835
